Paper: PMC6090855
Source: Rummagene, which extracts columns of genes from supplementary tables. Genes are given as human symbols even where the study used another organism, and not in the table's order.

Column: 12864_2018_4929_MOESM5_ESM.xlsx-Munka1-Unnamed_0
Caption: the housekeeper normalized PCR values were 0.619 and 0.610 for the 200 ng and **5**  TableS5. contains the fold change values of genes validated and extensively discussed in the manuscript measured by Illumina RatRef-12 v1 beadarrays and Fluidigm GEx PCR method after normalization. (XLSX 10 kb)
Genes (5): GRIA3, CAMK2G, CNR1, GRIN2B, CAMK2B

Column: 12864_2018_4929_MOESM4_ESM.xlsx-Validated_Genes-Gene_ID
Caption: Biosystems (Carlsbad, CA, USA) (for the full list of validated genes see Additional file **4**)  Table S4. contains the genes validated with the Fluidigm GEx PCR array and the used TaqMan assays. (XLSX 18 kb)
Genes (18): NRG1, NR2F6, SIPA1L1, CAMK2N2, PPIA, CAMK2B, CAMK2G, SYT8, CNR1, GRIA3, HSD11B1, TAP1, AOC1, PLA2G2C, SLC38A5, GRIN2B, IGF2, P2RY6
